Gene lists read by software from the paper's tables and supplementary files (Rummagene). Names were converted to human gene symbols, whatever the organism studied; row order is not kept.

Genes (7): AURKC CFAP43 DNAH1 GALNTL5 HOXD13 PATL2 TUBB8
Column: genes-12-00410.nxml--Phenotype
Caption: sequencing. The phenotype of control samples and their previously defined mutations are listed in **Table 2**  Control samples: phenotype, zygosity, and mutation information. SPD: Sperm production defect, hom: homozygous, het: heterozygous, hemi: hemizygousC1C2C3C4C5

Paper: PMC7999157
